Gene lists read by software from the paper's tables and supplementary files (Rummagene). Names were converted to human gene symbols, whatever the organism studied; row order is not kept.

Genes (15): CYP2B6, CYP2C19, CYP2C8, CYP2E1, CYP7A1, CYP1A2, CYP2C9, CYP1B1, CYP1A1, CYP2D6, CYP3A5, CYP3A4, CYP2C18, CYP2A6, CYP2A13
Column: ijms-26-07797.nxml-Table_2-Enzyme

Paper: PMC12386198
